Gene lists read by software from the paper's tables and supplementary files (Rummagene). Names were converted to human gene symbols, whatever the organism studied; row order is not kept.

Genes (29): CCL2 CCL3 CCL4 CCL5 CCR2 CCR5 CD3E CD4 CD8A CD8B FLT3 FLT3LG GZMA GZMB GZMK IFNA1 IFNAR1 IFNAR2 IFNB1 IFNG IFNGR1 IRF3 IRF7 ITGAE ITGAM ITGAX MYD88 PRF1 TLR8
Column: ott-10-4339.nxml--Genes
Caption: indicated a strong correlation between the expression levels of TLR7 and TLR8 (r=0.8903, P<0.0001, **Table 1**)  Correlation analysis of TLR7/8 and genes of interestPearson’s rCCL2CCL3CCL4CCL5CCR2CCR5CD3ECD4CD8ACD8BFLT3FLT3LGGZMAGZMBGZMKIFNA1IFNAR1IFNAR2IFNB1IFNGIFNGR1IRF3IRF7ITGAEITGAMITGAXMYD88PRF1TLR8

Paper: PMC5590684
